Source: Rummagene, which extracts columns of genes from supplementary tables. Genes are given as human symbols even where the study used another organism, and not in the table's order.

Genes (14): KDM3A DNMT3A SMAD1 SHH KDM6A MAFB VEGFA TGFBI IHH TET2 MAPK4 RB1 IFIT2 CD44
Column: ziae051.nxml-Table_1-Target

Genes (79): PPP1R9A NINL CCNL1 PDE4D GCNT2 RAD23B PDPN NSG1 MAB21L1 VPS26A GIT1 FLRT3 FZD4 SUN1 PODXL CLIP1 CLOCK ECE1 RASSF2 ETS1 TGFB2 ZFYVE27 CACUL1 ARHGAP21 SNAI1 MICAL3 PPP1R2 CECR2 SLC25A23 CCNJ RLIM ARHGAP12 DDR1 PALS1 FER CCDC120 ACVR2B TAOK1 MYRF AKAP1 GPR63 MAP3K11 SULF1 TSPAN5 BEND3 ZBTB42 SHOC2 NAA40 CCDC88C PLXNA2 LIN7C PPFIBP1 HAPLN1 FZD6 GPRC5A CELSR1 MYEF2 SOS2 RANBP2 RFX3 RBPMS PAX3 ZNF547 ZNF704 EPB41L1 ONECUT2 ZNF329 NTNG1 NPAS2 RALGAPA1 MGAT4B PAN3 SLC24A3 TSPAN6 BICC1 HYCC2 BCAM ABHD17C ZNF516
Column: supplementary_table_1_ziae051.xlsx-Combined-miR-199a-5p_TARGETS; supplementary_table_1_ziae051.xlsx-Target_Descriptions-Aggregate

Genes (623): PEX3 UBE2G1 SAT1 ZNF512B POTEM TATDN2 CEP68 MARK4 HCRTR2 WNT7B USP29 PAN3 C3orf70 ZNF814 ZDHHC11B WDR44 GJB3 MCFD2 CDC73 ZNF439 NSG1 PEAK1 SACS ZNF544 NAALADL2 ZDHHC6 GCNT2 DOCK9 KLHL31 KRABD2 UNG ERVV-1 SH3KBP1 KCND3 MFHAS1 NT5C3A TMEM168 GZMB WDR82 ZNF76 ZNF433 CDC14B SULF1 SHPRH JAG1 ZNF564 CHCHD7 B3GALT1 TESPA1 PPM1H NSD2 CACUL1 KIF11 MRS2 TOP3B SLC24A3 APBB1 DNAH12 LTB4R2 RALGAPA1 PCNX4 GON4L ATP6V0A1 RBM23 PCK1 RIGI LYSMD3 XPO4 MKKS TTC27 CELSR1 FOXI1 DDR1 FZD4 TXLNB DCK PHACTR4 RAD23B ZNF516 TNRC6B SRRM1 UBL3 CECR2 POLB TPK1 RAB10 MLC1 INTS8 ERVMER34-1 HLA-DPB1 ZBTB42 CPSF6 LPXN HYCC2 CLDN22 NSL1 HOXA7 TSPAN6 NEU3 ZNF844 TMEM150A PUDP RFC1 HHIP HDLBP FRK ZNF440 DBF4 AP1G1 BICC1 SP1 USP31 SIRT1 ITGA3 CCNL1 IGFBPL1 ZNF329 ZNF641 C2CD4A ZNF44 PDZD2 XAF1 RANBP1 LSM14A SGPP2 NKAIN1 SUCNR1 TMEM63B MCUR1 AKAP7 HCN1 ZNF101 SPATA12 ZNF559-ZNF177 TIMM10 CELF2 RGS16 GAS2L2 ZEB1 KLF9 DDR2 CCR7 RORB ZNF573 OPA3 NKD1 PRKAG2 MARCHF6 PDPN ZDHHC9 JKAMP LHFPL2 ZNF891 ZFC3H1 MAB21L1 NMNAT3 KPNB1 NPM1 PPFIBP1 ZNF563 ZNF629 CLOCK ARHGEF15 SLC35D1 ZNF780A HIPK2 RBPMS MRPL22 B4GAT1 ZNF791 FAM107B TAOK1 PLXND1 CTTNBP2NL CLTC RAB9B YY1AP1 AGO3 ZNF426 ASRGL1 AGO1 EPHA7 CNBP CHEK1 EML6 SLF2 GSK3B CDH2 PEX10 CRLS1 RAD21 EML5 ZBTB37 MINDY3 MITF JMY CCT6A PCDH18 IPO8 DPP8 DDX3X POTEB3 HIP1R HRCT1 NAA40 CAV1 AFF2 TP53BP1 DDX3Y GANAB EML3 MATN2 MAP2K4 BLTP1 ADAT2 UBN2 TNFRSF10A WT1 EPM2A CCDC43 PAX3 SORL1 RLIM HELLS BPIFC IRAK2 ZNF763 PIGB FTO ZNF555 VTI1B FGD3 TMEM132B TRIB3 EXOC8 IQANK1 PGD RANBP2 SLC25A23 ENO3 PNPLA6 NOD1 ZNF468 CCDC85C PHACTR2 GRIN2B C1GALT1 ZKSCAN5 SLC9A8 RAP1B C15orf40 VPS13C PCYOX1 ZNF704 CYB561 AIG1 FCAMR ATXN3L PDE4D ZNF514 TMED8 P4HA2 PAXBP1 CLEC2D MCTP2 TM9SF3 VPS26A GSE1 TCHH ETS1 NUDT5 LIN7C TF CNOT9 PSMD12 SNAI1 STK4 WNK3 ZFYVE27 ZFP90 DENND6A ZNF479 GALNT15 SLCO5A1 MAFB RAB21 CEP85L SERBP1 KIAA1958 PHTF2 MAP3K11 FAM216B TCTA TAFA2 KLHL29 GPRC5A ZNF726 GRK3 FSTL4 PDE2A KDM1B UHRF2 CHD9 EXOSC9 PLXNC1 ZCCHC2 RBBP4 SACM1L MDGA2 SF3B3 WIPI2 HLA-DQA1 NPAS2 MAPK10 TENM4 RASGEF1B GPR68 NPY2R H2AZ2 DMTF1 ABI2 MBD5 NEURL1B MN1 FUBP1 OR52E4 TASOR NFE2L1 CTNNA3 USP44 CMSS1 NXT2 U2SURP SHISA7 MED4 PAX8 PPP1R2 MBNL1 TSPYL6 AFTPH BTBD3 XKR5 ZNF792 PPIP5K2 PPP1R36 TMEM212 ZNF418 BCAM RAB12 MTO1 ZNF419 ZNF562 ART4 CD84 DNAH8 SLC25A13 POTEF PODXL PCYT1A MRPL19 ZNF850 FIGN USF3 FBXO30 RAD54L2 CCDC120 ANKRD52 ZDHHC11 ZNF652 PIGS CCSAP MAP7D2 TUBA1B RAB11FIP1 RNF135 DNAJB5 GPRIN3 HDAC9 MYRF PALS1 ZNF442 NLK FLRT3 KRAS ARHGAP12 CYP51A1 KANSL1L CCDC190 ITGA8 HBS1L SOS2 POFUT3 SLC10A4 CAPS2 B3GNT3 ST6GAL1 SDCBP CCDC152 ZBTB20 SORCS3 DRAM1 MYEF2 GARRE1 ZNF266 FZD6 VGLL2 RGMB NPEPPS SEC22C TENT5D PKHD1L1 RASSF2 COMT SEMA3F ZBTB18 NECTIN1 AUTS2 ZNF776 RBL1 LHFPL6 ZNF700 TM7SF2 ZNF226 RFX3 FKBP15 KLHL23 BSND MARCHF7 ZNF614 TANC2 ITGA4 BAAT CSDC2 RGS10 KIF27 CDKN1B CCDC88C ATP6V1D GRIA4 DUSP14 TPM4 ARHGAP21 TST DOCK7 TRIL OTUB2 NCR3LG1 GFRAL RSPO3 WAPL REV3L BICD1 EVX2 FCHSD1 PRDM10 ZNF586 EPB41L1 SEC24C CLK3 GJA5 MYH9 ZNF148 KLF8 AKAP1 TOX3 TSPAN14 TUBGCP4 SLC24A4 CLIP1 OPTN ZNF654 BEND3 RNF38 HSPA12A GPR63 BORCS5 ZFP2 ATP9A NF1 PRDM11 ALS2 TMEM97 FER MTMR10 PPP1R9A RAP1A CFL2 SLC6A5 MAGT1 CELA3B IFT25 MCC RBM47 RB1 KDM3B ANK2 PPP6C MGAT4B ARF6 ZKSCAN8 ZNF14 PRPF40A HAPLN1 TECPR1 TGFB2 C8orf88 BTRC FHL2 ABCC1 HECTD2 NYNRIN MRPS25 ZNF671 ZBED3 GALE LARP4 PREP RSPH4A STOX2 SLC25A37 HMCN1 CCDC200 GRB10 SUN1 MARCHF8 TSPAN5 ZNF211 ANO5 ARHGEF28 GBP1 SRGAP3 VSIG10 PPARGC1A SNAPIN NTNG1 C1QL3 ACVR2B SUCO MEGF10 ERMP1 SELE BRD7 TRAF3 TMEM178B COPB2 ATXN7 SMC4 CLCN3 BTLA HK2 SLC24A2 FZD3 GLYR1 TET2 ATXN3 IFNAR1 ONECUT2 PDCD4 ECE1 ZNF17 TTF2 HAUS5 GIT1 MON1A RPS9 TRPM4 APLNR TBC1D14 RBM33 USPL1 FMO1 RGMA FAM76B IVNS1ABP MRPL30 PLXNA2 TMOD3 TTC22 ZNF214 ZNF709 MICAL3 ITGB1BP1 CCNJ SMAD2 POMGNT1 ACOX1 HSD17B11 KL FAM222B AQP11 AADAT SMKR1 DDI2 C1orf21 ZNF558 COL19A1 CEP78 ZNF547 ZNF527 SHOC2 POTEC ELP2 DGLUCY HGF TRIM25 RNF11 NINL RTP4 PPP1R2B TTN CAPRIN1 ROBO2 MCTP1 RASSF3 ZNF142 APPBP2 SMARCD1 CSNK2A1 FAM227A KCNK12 MGAT3 ABHD17C NCKAP1
Column: supplementary_table_1_ziae051.xlsx-Combined-Unnamed_2

Genes (194): EMC7 SRSF1 MYRF DLC1 RBPMS RFX3 NSG1 SRRM1 NECTIN2 UBALD2 UBE2G1 ACVR2B SLC35E1 ACVR2A HYCC2 ECE1 MYH9 WIPI2 MGAT4B ARHGAP12 ZBTB42 ZBTB20 HAPLN1 MFHAS1 LAMC1 FLRT3 RALGAPA1 PAXBP1 RHEB FZD6 PPFIBP1 PRDM16 ABCA1 PODXL HIF1A KPNA4 ATXN7 PLXNA2 ZNF618 FAM107B ZNF512B ROCK1 EIF5B RAB21 PACRGL GPRC5A USP31 LIN7C KLHL29 NINL YAF2 MICAL3 WDTC1 SNTB1 CAPRIN1 TAF9B TSPAN6 STK4 TIGD5 MRPS25 WDR44 PAX3 SOX4 JPH3 INO80D RAD23B CCDC88C GIT1 CDH8 RNF11 TAOK1 ITGA8 PPP1R2 HGF ZNF579 ZNF704 NPAS2 ONECUT2 CREBRF ABHD17C ABCC1 NECTIN1 SLC25A23 ZNF547 SMARCAD1 ARHGEF12 MFSD6 GPR63 SLC24A3 ANK3 LARGE1 CDC73 ETS1 AUTS2 RRAGC HDLBP WBP11 ATXN3 EPB41L1 TM9SF3 RUNX1T1 PLXNC1 NCOR1 AGO1 VPS26A MARK4 PALS1 OSR1 ZFYVE27 TENM4 PPP1R9A RLIM ETS2 CLOCK CCDC120 KIAA1958 FER FXR1 PLXND1 BEND3 PAK4 SH3PXD2A APPBP2 CECR2 PDPN TMEM63B MINDY3 CLCN3 MN1 LRP4 SOS2 ADGRA2 GARRE1 CACUL1 STON2 TRAF3 RBM23 SHOC2 CEP85L SULF1 NTNG1 C1GALT1 ARK2N CSDC2 HLF M6PR MYEF2 ERBB4 RORB CBL FSTL4 GCNT2 USP37 MAP3K11 CLIP1 RASSF2 AKAP1 SUN1 CELSR1 MAB21L1 PDE4D ANKRD13C MTMR3 EXOC8 PAN3 CCNJ TGFB2 NAA40 DDR1 EVX2 TSPAN5 BICC1 ZNF516 PPP6C LCOR GPR180 ZNF329 FZD4 SLF2 PHACTR4 SLC25A37 BCAM HSPA5 MYO5A ACVR1B CCNL1 PRPF40A KLHL23 NLK SNAI1 ARHGAP21 RANBP2 LARP4 CRYBG3
Column: supplementary_table_1_ziae051.xlsx-Combined-Unnamed_4

Genes (293): ADD3 RANBP2 SLC9A8 SLC35E1 PLEKHF2 KL ZBTB20 ANK3 COMT MAB21L1 ZNF700 HMCN1 SMARCD1 PMP22 TAF9B FER TAB3 HECTD2 BLTP1 SLC25A37 SIRT1 RBPMS ZNF439 RASSF2 NCSTN PDE4D BCAM GSK3B CACNB2 ATXN3 TXNL1 TMEM245 ZNF419 GPRC5A CELF2 MUC21 APPBP2 SOS2 UBAP1 GRB10 TMEM220 KDM3B ZNF559 RBM24 POMGNT1 ACVR2B EMC10 M6PR NPAS2 CCDC120 P3H2 ZNF844 GPHRA CSDC2 WDR76 PIK3CD CHN2 MAP4K3 CLCN3 PNPLA6 ZNF586 CYP51A1 ZBTB18 SLF2 PPARGC1A NOTUM WAPL EPHA7 MAP3K11 HIF1A PPP1R2 ASRGL1 ARHGEF5 ITGA8 ZNF195 TUBG1 ATP6V1C2 IPO8 ATG4D AUTS2 GARRE1 WNK3 PLXND1 CRYBG3 FUT9 SP1 ZNF652 MYH9 COL5A3 ZNF124 ARRB2 WDR44 CREBRF KLHL29 TAFA2 ZNF547 SORCS3 RAB9B PPP1R9A KPNA4 PAN3 DDX3Y IL36B EIF5B ZFP90 TLDC2 AGAP1 ARHGAP12 ETS1 CCNL1 KANK2 SORL1 B4GAT1 MYEF2 TVP23C-CDRT4 NLK SACS LAMC1 ZNF418 TSPAN6 ZNF135 GAS2L2 ECE1 NAA15 GIT1 PAX3 SNAI1 NPY2R SH3PXD2A POU3F2 CCDC43 TSPAN5 SLC25A23 DDR1 RBM47 ERICH3 STON2 SUCO CREB3L2 FAM234A FZD4 SMLR1 ZNF579 BTRC ZNF584 SERPINE1 GCNT2 AFTPH RSPH4A ZCCHC2 SLC35D1 ANKRD23 PAXBP1 TESPA1 ARHGAP21 SLC24A4 CACUL1 RLIM RAB7A CCNJ ZNF189 NTNG1 RAD23B RASSF3 PI4KA GRIK1 ABHD17C SULF1 SOX6 PPFIBP1 NUDT5 XIRP1 USP31 RALGAPA1 RCSD1 AP1G1 EPHB2 TPR AGO1 GPR63 MGAT3 FZD3 ZFAND4 ATXN7 ABCA1 PRDM11 ONECUT2 ZNF559-ZNF177 INO80D CAPS2 ZNF329 SHOC2 NFIL3 LXN TST NAA40 SUN1 ATP13A2 FAM222B FSD2 CCDC88C OSR1 PALS1 ZNF440 ZNF544 CNN1 TOX3 TMEM135 TGFB2 USPL1 ZNF468 DNAJB5 CSGALNACT1 ZBTB42 MGAT4B EPB41L1 ZFP2 ZNF763 ZNF704 PODXL HSPA12A YIPF6 APBB1 SRGAP3 ZNF479 GBP1 HAPLN1 RFX3 ANKRD13C CEP350 FBXO4 ZNF426 LIN7C ALS2 CD22 TAOK1 ZNF563 CBL CLEC2D ZNF516 NINL HMGN1 ZNF814 AKAP1 CLIP1 DENND6A IGFBPL1 ERBB4 IGFBP1 FLRT3 SLC35A3 RNF38 ARF6 NSG1 BEND3 HECTD3 PDPN ATG14 GPHRB RGMA RRP15 MINDY3 CECR2 RNF11 RPS6KA5 KCNU1 SLC24A2 BICC1 DPP8 UHMK1 HSPA5 ZNF589 FZD6 CELSR1 LARGE1 VPS26A CDCA7L DUSP14 MICAL3 MYRF ZFYVE27 HYCC2 WDTC1 ITGA3 JUNB ZNF773 CLOCK CAV1 PLXNA2 DNAJC3 SLC24A3 ZNF776 GNG5
Column: supplementary_table_1_ziae051.xlsx-Combined-Unnamed_6

Genes (192): FAM107B CAPRIN1 CCDC120 TSPAN6 CCDC43 FZD6 MAP3K11 CCNJ MFSD6 SLF2 CELF2 ZNF516 NLRC3 FBXO30 BTRC PALS1 SUN1 DDR1 ZNF256 HMCN1 FIGN ERLIN1 ZBTB42 XYLT1 GIT1 FSTL4 GJA5 TRAF3 SLC24A3 GPD2 SORL1 MAP4K3 PPP1R9A WNK3 ZBTB37 TAF9B WDTC1 ZNF652 LCOR ZFYVE27 PDPN CECR2 BCAP29 BEND3 ZCCHC2 FZD4 SRRM4 FAM222B CACUL1 LARP4 HGF NAALADL2 MAPRE2 PODXL RLIM DST BTBD3 RFX3 CACNB2 ZNF439 CRYBG3 RANBP2 ERBB4 PAN3 RBM47 PDE4D SACS GPHRB PPP6C CLOCK TGFB2 HLF HYCC2 MYRF ZNF709 ZNF512B KIAA1958 AP1G1 DRAM1 ZNF625 TBC1D14 ZNF584 NPAS2 GMEB1 SORCS3 MAGT1 ABCC1 CSGALNACT1 MYO5A GPR63 SULF1 ZNF776 MICAL3 ABHD17C PLXNC1 USF3 ADAMTS5 SNAI1 EPB41L1 HAPLN1 GPRC5A NAA40 CLTC P3H2 MYEF2 PPP1R2 SIRT1 ZNF791 CCNL1 RASSF3 MINDY3 VPS26A RUNX1T1 KPNA4 MAB21L1 UBAP1 MGAT4B HSPA4 LYSMD3 ARHGAP12 GRB10 TMEM63B PPFIBP1 TOX3 RAB27B C1GALT1 ARF6 EXOC8 ECE1 GCNT2 INO80D GPHRA TAB3 NINL UBN2 RAB21 ANK3 ZNF704 SOS2 ARHGAP21 RASSF2 PAX3 STK4 FLRT3 ZNF148 ZNF629 TSPAN5 MIER3 NECTIN1 ALS2 HSPA5 ONECUT2 NTNG1 RAD23B TMED8 ZNF547 RBPMS CELSR1 BLTP1 ZNF329 ZNF544 AKAP1 PPARGC1A CCDC88C CREBRF ZIK1 LIN7C ZNF627 TET2 ETS1 ZNF561 ZNF772 ROCK1 NSG1 DENND2C KCND3 TST ACVR1B ABCA1 BICC1 CLIP1 FER BCAM ACVR2B ARHGEF12 RALGAPA1 PLXNA2 EVX2 SHOC2 SLC25A23 TAOK1 TMEM245
Column: supplementary_table_1_ziae051.xlsx-Combined-Unnamed_8

Genes (61): NOVA1 RUNX1 PLAG1 PON2 PNRC1 PAWR FGF7 ERBB4 ADAMTSL3 ST6GAL2 ITGB8 CD2AP KATNBL1 CFL2 MAP3K4 FAM199X VLDLR DCBLD2 MCFD2 ADAM10 KIAA0319L KDM6A ALX4 G3BP2 SCD IFFO2 CEP85L PLEKHH1 GNA12 ZBTB18 FN1 CYB5R4 AK4 MPP7 PAK4 TAOK1 PPP2R5E CCDC85C NET1 ITGA8 NACC1 NEDD4 SEMA3A KLHL3 SDC2 KDM3A KCTD16 RFX3 ACVR2A AEBP2 QKI PIK3CB FXR1 KDM5A CDK17 DNMT3A VAMP3 ITGA6 ADAMTS3 CNOT7 TGIF2
Column: supplementary_table_2_ziae051.xlsx-Combined-miR-199a-3p_TARGETS; supplementary_table_2_ziae051.xlsx-Target_Descriptions-Aggregate

Genes (688): ITGA6 FLVCR1 CEP350 ITGA8 ANKRD44 CCND3 UNC45A SUB1 CREB1 TMEM185B ATP1B1 WDR47 TACC1 KIF5B SSBP2 NACC1 IDE GPR37 PLGLB2 NRIP1 RNF125 CCDC85C WRN CHD7 NUS1 RASEF SERPINE2 DNAJC10 ALX4 SAMTOR PUS7L EDEM3 TRIM4 ABI3BP PNRC1 AK4 NRK BICRA ENY2 CNOT7 LRRC4C FILIP1 ITGA1 DDAH1 UBE2D1 CALCRL MSI2 FLRT2 SPRED1 UNC13C RAB3C CHMP5 UBE2W SEMA3A ELAVL2 ENOX2 COL4A5 HIVEP3 SGK3 ZSCAN30 SLCO5A1 DGKE DEFB134 GGNBP2 GLT8D2 FAM217B GOLGA8A TULP4 KATNBL1 ZNHIT6 FAM110C ACVR2A TSPAN12 NLN NCOA4 PLEKHH1 DCBLD2 RAPGEF4 MLLT10 TMSB4X WAPL MAB21L3 LANCL3 NECTIN2 SCD GRIN2B ASAP1 ESYT1 GLCCI1 THAP2 DNAJA4 KCNJ13 KHDRBS2 SEMA6D ASCL1 CYLD BAG4 DPF3 CISD2 FAT3 LEPROTL1 MAP3K2 RBM25 ANKRD52 DIO2 DSG4 MANEAL RC3H2 NAA25 SLC25A46 RORA MEIOC TIA1 SNN ZNF382 CTCF FXR1 SNAP91 FBN2 RBM47 ANKRD17 IL13RA1 KIAA0319L AKIRIN1 TTN REV3L GFOD1 RARB CDK5R1 NPTX1 ZMYM2 AVPI1 CHRM3 CCDC28B TGIF2 KDM3A KLF12 CPEB4 FBXO22 APLP2 SDC2 SLC4A5 PMPCB ANO5 MAN1A2 MDGA2 GABRA1 GSPT1 TENM1 SGMS2 IQGAP2 RGS17 KDM5A BRWD1 ZNF148 SYPL1 CYP24A1 SYNJ1 SRA1 EIF1AX PAPPA2 SLC39A10 KDM6A CNTN5 ATP6V1A ADO COPS2 CNEP1R1 PSD2 RORB KCTD7 MKRN1 ZC3H14 ABI1 ACVR1C PCDH9 PPARGC1B PLCB1 TIMMDC1 XPO7 IPCEF1 HSDL1 ZC3H6 GCSH LSAMP PTPRZ1 CHL1 GOLGA6L10 MYSM1 TFEC GNA12 FNBP1L TNPO1 PDE7A VLDLR XKR6 IMMT RNF139 APPBP2 ST6GAL2 BEND7 HHIP GFPT2 FGF16 KLLN RPS6KA5 GRK3 TFAM ERO1A PAFAH1B1 AEBP2 MGAT4A LIN28B UBQLN1 TBL1XR1 FAM53B MAP3K1 C15orf61 FIGN RIN2 TANC1 KCTD16 GPR78 COL12A1 TUG1 PCDH7 KLHL3 RUNX1 MBTD1 MAP3K4 XKR9 STIM2 KMT2E USP25 BACH1 ZBTB49 NKAIN3 FHIP2A TSPYL1 PON2 ARMC8 PTCH1 PARD3B ZNF654 PRKCB ELP4 DERPC MFSD6 OSBPL10 DSC2 ID4 NINL IKBKB TSPAN3 ATAD2B DACH1 PTPRB FAM199X DEPDC1B MBD5 CDC14A CBLL1 CELSR2 HTRA3 AP1G1 PYHIN1 TMEM62 SLAIN2 CACNB2 CFL2 YWHAG SLC20A2 LRRC9 PDGFRA ZHX1 NDST3 MAP3K9 VCAN PAWR BNIP3 ZSCAN32 ZNF217 BCL2L14 MTOR SEL1L CAMK4 ARHGAP20 CSRP2 DTNA MAP3K13 NET1 REV1 TEX2 YAP1 DNMT3A SLC24A2 SHISA6 PURA ELMOD1 IFFO2 TRIM24 FUBP1 SLC30A1 MS4A7 NECTIN3 CBL IKZF2 CELF2 DIPK2A KIF4B IKZF4 MCFD2 SBNO1 SMARCC2 SORL1 BTBD7 CPEB2 FAM76B OGFRL1 SERINC5 DGKI MGAM2 ARID1A SPMIP2 ZNF891 ZNF441 PEX5L DDIT4 GAN ZFAND4 NFIA MYO5B RPAP3 EPG5 ZNF749 NECAB1 MPL AKT3 SOBP NEDD4 SPIRE1 C9orf40 MAPRE1 HVCN1 RFX7 TACC2 MYRIP ZBTB8B PIP5K1B USP45 PTPRG CD2AP GOLGA8F EBF3 C9orf72 JAKMIP2 USH2A RAP2B VPS33A DTWD2 PLEKHA3 CITED2 SAMD12 ZEB1 USP42 EMCN SREK1 PHYHIPL ZHX2 BRWD3 CHKA MYEF2 ACBD5 DCAF17 SPRYD7 TMPRSS4 TSC22D2 EMC1 GJE1 ZFHX4 PROSER1 PPP2R5E LLGL2 SLC16A12 CDC42SE1 ATF7IP BZW1 ABCA1 UBN2 ZBTB18 PDE3B MAGI1 N4BP2L2 PRKX TMEM192 STAU1 LRRTM2 KCNS2 WNK1 ROCK1 TMED5 CCDC85A QKI NAP1L1 SRGAP1 TMEM161B VAMP3 NID2 TIFA CREBRF ATP1B2 RABGAP1 GPBP1L1 ADAM22 TSLIG2 EBF2 CABLES1 MARCHF1 KTN1 DCP2 PRC1 G3BP2 ELF2 RHOBTB1 REPS2 C1orf21 SMARCA1 NACC2 HNF1B LRP2 SLC7A11 MEIS2 ZNF451 SLC49A4 TTLL7 FAM222A CYB5R4 FAXC TBX3 HGF ABHD17C ITGB8 BTAF1 RP1 ACOX1 NKAP POU3F2 PLOD2 DSCC1 ZNF710 MED12L AP3B1 LRRC1 CCDC88A OTUD7A PHLPP2 KCMF1 MAP3K5 CETN3 TMEM106B MPP7 ZNF532 C22orf42 PPP3R1 ITPRID2 TAB2 PDE8A ADAMTS3 ZNF638 RABGGTB SH3GLB1 MARS2 SCN1A TRMT61B SUMO3 ETNK1 UXS1 LPA PRKCE IREB2 C19orf12 RHOT1 IL33R CMIP EXOC5 ZNF207 MMGT1 SORCS3 NOL4 KIF2A SLC35A3 COX7C ATXN1 TMEM126B PLXNA2 KRABD2 ADRB1 NFIB ZCCHC17 ZBTB20 SYT16 AREL1 ROBO2 KIF3A PPP2R2A PTPRJ SLC33A1 DOCK9 SSX2B NDUFS1 BBX ATXN7L1 GALNT7 ZNF24 ADAMTSL3 CDYL BDP1 FMN2 ERBB4 MOB4 NSD1 DUSP5 POLR3G LZTS3 RNF141 DYRK1A INTU SOS2 ADAM10 ECHDC1 LUC7L3 FGF7 LONP2 FRY PALD1 CACNA2D1 NOVA1 GREM1 MBNL1 MAPK8 MON2 TCIM INO80D TAFA4 ATRX LOX AGFG1 SEMA3E RNF111 TUBGCP5 PHF6 NEMF NFE2L2 DOLPP1 CD44 TMEM87A PAK4 PKHD1L1 HIPK3 CD1C GOLGA8B BCAR3 GSK3B CADPS DDHD1 DMD ZBTB21 TBK1 TES EIF4E RAP1B SEC16B BAZ2B PDS5B CLDN8 PTPRU ARID4B UBE2V1 AFF4 CEP55 ZFP36L2 DLG3 FBXW11 MUC7 POLH PTCD2 SEC62 NHLRC2 ZCCHC2 GRM5 RHOA CDKL5 REL COG5 CDK8 FZD6 AFAP1 PLAG1 SCG2 WFDC8 DDI2 FLRT3 FOXQ1 ANGPT1 ARHGAP21 CPEB3 COX11 CABYR SOX6 ZBTB25 ZBTB4 TUBGCP3 XKR4 UQCRB CXXC5 ESRP1 CEP85L PAQR3 SLC22A15 LRRC7 SIK2 TET2 NFAT5 PLIN1 DNAAF9 TBC1D12 HOXA9 ARL15 FGF13 RIMKLB TSGA10 SKIDA1 FOS TAOK1 TTC14 CSNK2B SIX4 CLASP2 CDK17 STARD9 FZD3 CXADR CCBE1 NXPH1 POU2F1 GCNT2 RFX3 PHKA1 HECTD2 EBF1 EVPLL EML4 SCN2A CIITA RNGTT GOLGA4 SLC30A7 MECP2 STX16 ARG2 SCAI ACVR2B PPP1R12A SLC38A1 USP8 VANGL1 NABP1 HYCC2 DHX8 ITGA3 YWHAE RNF216 JAGN1 FN1 PHACTR2 MEF2A DELE1 CXCL11 GRID2 TXLNG LPAR4 MRTFB MCMDC2 SINHCAF TGIF1 PXN PIK3CB DSEL
Column: supplementary_table_2_ziae051.xlsx-Combined-Unnamed_2

Genes (199): ITPK1 PCDH17 FGL2 DDR2 TMEM170A AP3B1 DDIT4 KDM3A KCMF1 ANOS1 DNMT3A SLC7A1 ENOX2 PDE7B SBNO1 CREBZF ANKRD17 NUTF2 NEDD4 CITED2 TAOK1 SCD VAMP3 NFIA TBC1D4 KPNA6 PON2 MYO10 SDC2 ST6GAL2 ZNF740 CCDC88A SAMD12 PTPN3 CBLB ZEB1 EDEM3 PLPP3 EBF1 CRIM1 BRWD3 PALD1 ACVR2B CELF1 PNRC1 SUMO3 CYB5R4 OXSR1 PDS5A CALU NAA25 CELF2 TRIM71 TSPAN3 KTN1 FGF7 PDE8A COPS2 FAT3 POU2F1 GAN PTPRG ANKRD13C PLAG1 PDGFRA UCK2 ANKRD52 GRK3 PLEKHA3 RNF216 C6orf62 ADAMTSL3 FBXW11 SINHCAF RB1 FGF2 SH3PXD2A KDM6A YWHAE AK4 CNOT7 ACVR1C MPP7 CEP85L NACC2 NACC1 NDUFB9 PIK3CB WNT9A CHSY3 ZHX2 KATNBL1 UBE2H KCTD16 DCBLD2 PAWR LRRC1 KDM4B MAP3K2 DDHD1 ATF7IP RFX3 VGLL4 MEIS2 NET1 UBE2W CCDC85C CD2AP TXLNG ARHGEF12 FLRT3 CALD1 NLK SESN3 MAP3K4 FAM133A SNN KIAA0319L SMOC1 C1orf21 CABLES1 ARHGAP20 FAM199X TGIF2 SEMA3A RUNX1 IQGAP2 TFAM MVB12B QKI REPS2 G3BP2 CDK17 PLEKHH1 AEBP2 SIK2 PDE7A TWIST1 CD151 SLC23A2 MMP16 ADARB1 EXOC6B ST8SIA4 WNK1 ITGA6 DNAAF9 PTPRF PCGF5 ADAMTS3 ADAM10 CHAD PXN RNF14 ACVR2A SETD6 ZBTB10 MCFD2 WAPL TNIK RORB ALX4 LCOR STK11 COL12A1 ZBTB18 FXR1 EGR1 PPP2R5E STC2 FN1 ITGB8 NOL7 THRB IFFO2 KDM5A VLDLR LONRF3 NECTIN3 TSPAN14 ZBTB20 PAK4 HACE1 LEPROTL1 STIM2 GNA12 ERBB4 CISD2 IKZF4 NOVA1 ITGA1 TMEM33 ITGA8 IPPK CD44 CYRIB CFL2 KLHL3 ZBTB43
Column: supplementary_table_2_ziae051.xlsx-Combined-Unnamed_4

Genes (249): CDNF TMSB4X CTNNA2 NLRP1 ROCK2 ITGB8 LIN28B STARD9 RABEP1 NECTIN2 RAP2A ITGA3 WHAMM TGIF2 ADAM10 APLP2 KDM3A CNOT7 CHAD PLCB1 UXS1 VAMP3 TRIP11 NETO1 CHSY3 LCOR HIC2 SLC44A5 HYPK FAM199X DEPDC1B CSRP2 PLEKHH1 WDR47 KDM6A AK4 LAMP3 CAPRIN1 BCAR3 NTRK2 ZBTB43 MTOR PPP2R5E WFDC8 CBLB GRK3 PTPRZ1 MAGT1 IFFO2 APLF EIF3M CYP1B1 PNRC1 CETN3 CD44 PDE4B KHDC4 CDK17 LLGL2 KLF13 PROSER1 CD151 DDIT4 ADRB1 PLAG1 HVCN1 ANO5 ELAVL2 NIBAN1 COL12A1 UNC45A TSLIG2 ITGA8 PSD2 EOGT ATAD1 CHKA KIAA0319L CCDC85C CNIH2 KCTD16 ACVR2B NEDD4 GORAB SBNO1 PDE8A NUFIP2 SINHCAF TUBGCP3 CABLES1 G3BP2 MAP3K5 EBF1 COL4A5 FUBP1 ATRX SCD CELSR2 FMN1 PPP4R2 CDK7 NID2 GGNBP2 SYNPO2 ANKRD44 ZHX1 CBLL1 CFL2 RFX3 CD2AP YES1 ANKRD61 HNMT TBX3 KLHL3 NET1 GNA12 YAP1 TAB2 LRRC17 HACE1 NRBP2 RPS6KA6 PAWR ARL15 PPP2R2A PYHIN1 PDE5A SLC49A4 DCBLD2 SEC16B HS3ST5 SH3GLB1 MAP3K2 ALX4 KIDINS220 DPAGT1 TMEM62 QKI VPS33A RNGTT ETNK1 MVB12B NAA25 CREBRF VLDLR AEBP2 DIMT1 CLDN8 MECP2 TAOK1 SOS2 SLC7A11 EPB41L5 DOLPP1 PAQR3 CXADR MAP3K4 DNMT3A MED12L PIK3CB PAK4 ATP6V1C2 FXR1 MDGA2 CYB5R4 RUNX1 MCFD2 NLK ZBTB18 MS4A7 ZBTB20 FBXW11 SLITRK6 GOLIM4 ARHGEF3 TMEM220 AREL1 LRRC1 IMMT SERPINE2 CDK5R1 PTPRU CA5B RABGAP1 RAPH1 ASAP2 UPRT EPG5 ADAMTS3 SLC24A2 PTPRE SLC39A10 ZNF217 TPPP PRPF40A ACVR2A NOVA1 RB1 SP1 KATNBL1 ST6GAL2 PTPN3 RP1 FN1 PTPRC CPEB4 RALGPS2 AMZ2 GNPTAB KDM5A SEMA3A RSBN1 RBM47 DNHD1 CEP85L ESRP1 FGF7 ADD3 EMC1 SMIM8 LRP2 NXPH1 MEDAG NACC1 SLC20A2 KCTD7 MKRN1 MPP7 SEMA3E LPAR4 PHLPP2 PHKA1 SDC2 UBQLN1 ITPK1 TAF2 ADAMTSL3 PHYHIPL PLGLB2 PON2 TACC2 ERBB4 GALNT7 ITGA6 ACOX1 WNK1 C9orf40 PCDH7
Column: supplementary_table_2_ziae051.xlsx-Combined-Unnamed_6

Genes (200): MCFD2 SLC49A4 RPS6KA6 CFL2 ZNF217 C1orf21 RFX3 RREB1 ATF7IP VLDLR BBX ZHX2 CISD2 DDHD1 ARHGAP20 YWHAZ COPS2 PTPRF ADAM10 CYB5R4 PTPRZ1 KATNBL1 PPP2R5E SINHCAF ADAMTS3 PLAG1 PHYHIPL SOWAHC RABGAP1 FGF7 KDM3A CPEB4 CCDC85C G3BP2 CCDC144A DNAAF9 BRWD3 DPF3 CITED2 NACC2 NUP155 ITGA8 ITGB8 CEP85L IPPK SEMA3A EDEM3 KLHL3 SLC23A2 ESRP1 LIN28B TAOK1 GCNT2 SDC2 ATAD1 DEPDC1B TNIK ZKSCAN1 RNGTT SLC38A1 CREBZF HIPK3 CDK17 ACVR2A EPG5 UBE2W VAMP3 NECTIN3 ST8SIA4 NID2 ZBTB18 ABL2 SCD KDM5A FUT9 GREB1L ACVR1C TGIF2 IKZF4 WNT9A TAB2 TMSB4X CNOT7 YAP1 ERBB4 ARHGEF3 GNPTAB BCAR3 ITGA6 UPRT EXOC6B SEC16B KIAA0319L RUNX1 NEDD4 PPP2R2A NRIP1 PLCE1 DCBLD2 ANKRD44 PSD2 CSRP2 APLP2 YWHAE PON2 AREL1 FRMD4B GAN NOVA1 ST6GAL2 PAWR NFIA MYO10 AEBP2 KDM6A MAGT1 MAP3K5 LPAR4 ACOX1 NET1 STRIP2 PLEKHH1 CCDC88A MTOR DTNA FOS PTAR1 FAM199X CXCL11 PIK3CB SLC24A2 PHLPP2 SLC33A1 CHRM3 MPP7 PTPN3 TEAD1 ARHGEF12 PAK4 SP1 DNMT3A C9orf40 LLGL2 RB1 ITPK1 ARID4B LCOR GREM1 NACC1 PNRC1 ACER2 CBLB COL4A5 RORB CELF2 PPP4R2 SECISBP2L SLC39A10 MAP3K4 CELF1 ADAMTSL3 QKI CREBRF KLF13 NLK FOXQ1 ABCA1 MVB12B IFFO2 MBNL1 MED12L POU2F1 ZHX1 HACE1 GNA12 AK4 FUBP1 CD2AP PTPRU RNF14 SAMD12 ITGA1 FAM133A FXR1 SLITRK6 RBM47 MDGA2 TRIM71 PRKCE KTN1 PDE4B KCTD16 COL19A1 GRK3 FN1 ALX4 CELSR2 SERPINE2 SNN MYO5B
Column: supplementary_table_2_ziae051.xlsx-Combined-Unnamed_8

Paper: PMC11056323
